Paper: PMC12876478
Gene lists read by software from the paper's tables and supplementary files (Rummagene). Names were converted to human gene symbols, whatever the organism studied; row order is not kept.

Column: 10753_2025_2446_MOESM2_ESM.xlsx-Table_S5-Unnamed_1
Genes (77): ADCY3 AGAP3 ALOX5AP ARSJ BCORL1 CALML5 CBX4 CCL20 CCNL2 CDH5 CEBPD CES1 CIBAR1 CMC4 COX15 COX7B CPD DDR2 DMD DOK1 EFCAB14 FADS2 FBLL1 GALNT10 GID4 GLT8D1 GNB2 GOLM1 GOLM2 HLA-A HOXB4 IMMT LAMA4 LRRC1 LUC7L2 LY75 METTL15 MLX MMRN2 MRPS17 NPHP3 NRIP1 NUF2 NUP85 PAG1 PCMTD1 PCSK5 PEX26 PIMREG PLIN2 PLXNB2 PYCR2 RAB23 RAB34 RAPGEF6 SCD SEMA4B SEMA6B SLC25A15 SLC30A6 SLC35B2 SLC35E1 SLC4A7 SRPX2 ST6GAL1 STK35 STON1-GTF2A1L TMEM35B TMEM39A TMEM41B TMEM62 TNFRSF10C TOR3A TPCN1 TRPM4 USP38 ZDHHC2

Column: 10753_2025_2446_MOESM2_ESM.xlsx-Table_S5-Unnamed_2
Genes (64): ALAS1 AMD1 AMOTL2 ASF1B ATG101 ATXN7L3B C9orf78 CD44 CDK6 CDKN2A CFLAR CNBP DLGAP4 DNAJB5 DUSP14 EIF1 FLNB FOSL1 FRMD6 HBEGF IL32 IL4R INHBA IPO13 IPPK KLHL21 LGALS1 MAT2A MYH14 NAV3 NDUFAF3 NEDD9 PAIP2 PCDH1 PKIG PLEKHM1 PNMA1 PTGS2 PTP4A2 RAPH1 RASSF8 RNASEH1 RND3 RPL35A RUNX1 SACK1G SLC38A2 SMURF1 SPRY4 SQSTM1 SRXN1 TAX1BP3 TCEAL1 TNFAIP1 TPGS1 UBE2S UBR1 UCK2 VBP1 VPS37C ZFAND5 ZNF185 ZNF267 ZNF316

Column: 10753_2025_2446_MOESM2_ESM.xlsx-Table_S5-Unnamed_3
Genes (147): ACKR3 ADM2 APOL2 APOL3 APOL6 ATF3 B4GALT1 B4GALT5 BCL6B BCL9L BDKRB2 BHLHE40 BIRC2 C2CD4A C2CD4B CAB39 CAV1 CBR3 CCL20 CD69 CD83 CDC14A CDV3 CFLAR CITED4 CLIP2 CNKSR3 COL27A1 CSF1 CSF2RB CTSS CX3CL1 CXCL1 CXCL10 CXCL11 CXCL3 CXCL5 CXCL6 CXCL8 CYLD DAPK2 DNAJA1 DNAJB9 DRAM1 DTX3L EBI3 EHD1 ETS1 EXT1 F3 FICD FMNL3 FSTL3 GBP1 GCH1 GFPT1 HELZ2 HIVEP2 HLA-B ICAM1 ICOSLG IFNGR1 IFNGR2 IL18R1 IL32 IL7R IPMK IRAK2 IRF1 ISG20 JAG1 JUNB LOC102723996 LTB MAFF MARCKS MMP10 MOB3C NBN NCOA7 NFKB1 NFKB2 NFKBIA NFKBIE NIBAN1 NINJ1 NKX3-1 NOCT NRIP1 NUAK2 OPTN OTUD4 PANX1 PARP14 PDE5A PKIG PTGS2 PTX3 RAPGEF5 RASD1 RCAN1 RELB RIGI RIPK2 SAMD4A SAMD9L SDC4 SELE SERPINE1 SGPP2 SLC12A2 SLC2A6 SLC41A2 SLC7A11 SLC7A2 SLFN5 SMAD3 SOD2 SQSTM1 SRGAP1 SSH1 SSH2 TANK TAP1 TAPBP TCIM TFAP2A TIFA TNFAIP1 TNFAIP2 TNFAIP3 TNFAIP8 TNFRSF9 TNFSF15 TNFSF18 TNIP1 TNIP3 TRAF1 TRIB1 TRIM56 UBD UGCG UGDH VCAM1 WTAP ZNF697 ZNFX1

Column: 10753_2025_2446_MOESM2_ESM.xlsx-Table_S5-Unnamed_4
Genes (148): ABCG2 ACER2 ADGRG6 AGFG2 ARHGEF17 ARHGEF37 ATG9B BLCAP C1orf226 CABLES1 CALHM2 CARD10 CCDC9B CLEC14A CROT CTDSPL CYP26B1 CYP2U1 DACH1 DENND5B DIPK1B DIXDC1 EHMT2 ELK3 EMCN ENDOD1 EPHB4 FAM110D FAM117B FAM124B FAM78A FAT4 FHL2 FRY FUT8 FZD4 FZD8 GAS2L1 GFOD1 GIMAP1 GJA4 GJA5 GNAI1 GPR146 GRAMD1B HDAC7 HIP1R HOXA10 HTR1B INPP5D ITPKB JAG2 KANK1 KCNC4 KCTD12 KLHL4 LDB1 LDLRAP1 LFNG LIMCH1 LMCD1 LONRF3 LPCAT4 LRATD2 LRP5 LYN MAP2K6 MDFI MERTK MKNK2 MN1 MTSS2 MVB12B MYLIP MYRIP NATD1 NEK6 NFIA NHSL2 NMRK1 NOS3 NR2F6 NRP2 NUAK1 NXPH3 NYNRIN ORAI3 PCDH18 PDK4 PLXNA4 PPP1R16B PPP1R3B PPP1R3C PRAG1 PRICKLE1 PRICKLE2 PRICKLE4 PTCH1 PXN RARA RGS7BP RNF125 RNF144A RTL10 RUNX1T1 SALL2 SAMD12 SATB1 SEMA6C SERTAD4 SESN3 SLC45A3 SMAD6 SMAD7 SMAD9 SORBS1 SORBS2 SOX12 SOX13 SOX18 SPIN4 ST8SIA4 STAT1 STK38L STON1 SYNE3 THBD THEM6 THRA THSD1 TMC7 TMEM37 TMT1A TNK2 TNS2 TPST2 TRAM2 TRERF1 TSC22D3 UAP1L1 VASH1 VSIG10 YPEL3 ZCCHC24 ZMYM3 ZNF395 ZNF521 ZNF792

Column: 10753_2025_2446_MOESM2_ESM.xlsx-Table_S5-Unnamed_5
Genes (141): ABCA2 ABCA7 ABCG2 ACKR3 ACP5 ADAM15 ADAMTS1 ADAMTS4 ADAMTS9 ADCY4 ADGRL2 ALDH3A1 ALPL ALS2CL ANPEP APOL1 APOL3 APOLD1 AQP1 ARHGAP4 ATG9B C1QTNF6 CAMK1D CASKIN2 CCDC3 CCDC69 CCM2L CD34 CD58 CHN1 CLIC3 CMKLR1 CNR1 CRIP1 CRTAC1 CXCL12 CYP1A1 CYP1B1 DAG1 DDIT4 DHH DNASE1L1 DRAXIN DUSP4 EFNB1 EHBP1L1 F2RL3 FAM107A FCN3 FGFR3 GCKR GJA5 GNAZ GPER1 GPR162 GPR17 GRIP2 GSN HEG1 HR HSPA12B HYAL2 IL1R1 IL3RA ITGB4 ITPR3 KAZALD1 KIF26A KLF2 KLF4 LCNL1 LIMS2 LRRC32 MALL MAP3K6 MEF2A MN1 MYO15B MYO7B MYOM3 NDRG1 NHERF2 NID2 NOS3 NPR1 PAPPA PCDH12 PECAM1 PI16 PIEZO2 PLEKHA6 PLPP3 PLVAP PMP22 PODXL PPP1R3C PREX1 PTGDS PTGIS PTHLH PTPRJ RAMP2 RAPGEF5 RASA4 RASA4B RMDN2 RNASE1 RNF213 S100A10 SEMA3F SEMA5A SHANK3 SIGIRR SLC6A6 SLCO2A1 SLCO4A1 SORBS2 SOX18 SPATA13 SPINK5 SPTBN5 ST6GALNAC1 ST8SIA6 STMN3 SULF1 SYNPO TEK TGM2 THBD TMTC1 TNS2 TRIM47 TRNP1 TSC22D3 TSPAN18 TXNIP UNC13A USP35 VIPR1 ZFYVE28 ZNF467

Column: 10753_2025_2446_MOESM2_ESM.xlsx-Table_S5-Unnamed_6
Genes (140): ADAM12 ADM AMPH ANGPT2 APBA1 ARHGAP28 ATF3 ATP6V1A BCL2L11 BMP4 BPGM C12orf75 CABLES1 CCDC71L CCN1 CCNJL CD163L1 CD274 CDH2 CENPW CITED2 CLEC2B CPA3 CRISPLD1 CTHRC1 CXCR4 DAAM1 DCUN1D5 DERA EDN1 EFNA5 EGR1 EIF2B2 ENC1 ENOX1 EPS8 ERRFI1 ESM1 EXO1 F3 FABP4 FABP5 FAM107B FBLN5 FBXO32 FHL2 FILIP1 FSIP1 FST GBP2 GCAT GDF15 GDF6 GLIPR1 GMFB GMFG GPR37 HBEGF HMGA2 HMGB1 IGFBP3 INHBA ITGA11 ITGA2 KIT KLHL4 KSR2 LDHB LRATD2 LRIG1 LRRC17 MEX3A MLIP MMP10 MMP3 MRPL15 MS4A6A MT1E MT1X MT2A MYL12A MYO1E MYO6 NEGR1 NEXN NME1 NOG NPM1 ODC1 OTOGL PALLD PANX1 PCNA PCSK1 PDE4B PDE7B PDGFC PEG10 PGF PIM3 PLEKHO1 PLPP4 PMAIP1 PPIF PPP1R3B PRKACB PTX3 RAB11FIP1 RALGPS2 RASD1 RASGRP3 RASSF2 RFC4 RGCC RGL1 SAT1 SEMA6D SERTAD4 SHISA2 SLC7A8 SLC9A7 SMS SNRNP25 SOCS3 SOX4 SPHK1 STC2 STRAP TAGLN TCF4 TLL1 TNFRSF21 TNFSF15 TPM1 UACA VGLL3 YIPF5 YPEL2 ZNF365 ZNF704

Column: 10753_2025_2446_MOESM3_ESM.docx-1-Primers
Genes (10): ACTB CCL2 ICAM1 IL1B IL6 PFKFB3 SELE SLC2A1 TNF VCAM1
